Paper: PMC5042791
Source: Rummagene, which extracts columns of genes from supplementary tables. Genes are given as human symbols even where the study used another organism, and not in the table's order.

Column: mmr-14-04-3168.nxml--Gene
Caption: CCL3, IL6, IL1R2 and TNFSF10 were selected for qPCR. The results are shown in **Table IV**  qPCR validation of cytokine-cytokine receptor interaction pathway-related gene expression dataqPCRP-valueCXCL2CXCL13CCL20CCL3IL-6IL1R2TNFSF10
Genes (7): CCL20, CCL3, CXCL13, CXCL2, IL1R2, IL6, TNFSF10
